Paper: PMC2734952
Source: Rummagene, which extracts columns of genes from supplementary tables. Genes are given as human symbols even where the study used another organism, and not in the table's order.

Column: v1.xml-Table_3-Unnamed_0
Genes (7): CETP, CRHR1, CYP2D6, LIPC, PTGIS, TFAP2B, TRAF1
